Paper: PMC12652673
Gene lists read by software from the paper's tables and supplementary files (Rummagene). Names were converted to human gene symbols, whatever the organism studied; row order is not kept.

Column: ijms-26-10850.nxml-Table_1-Gene
Genes (5): IL6 CCR1 CCR2 IL10 GAPDH
